Paper: PMC10101408 (part 1 of 2)
Gene lists read by software from the paper's tables and supplementary files (Rummagene). Names were converted to human gene symbols, whatever the organism studied; row order is not kept.

Column: pone.0284357.s004.xlsx-vast_tools-GENE
Caption: were predicted with rMATS, and 3,807 events (from 2,334 genes) were predicted with MAJIQ (**S1 Table**)  Alternative splicing events predicted to be altered by ethanol in the human embryonic cortical tissue dataset.Datasheets including VAST-TOOLS, rMATS, MAJIQ, Microexonator and Gene Ontology results.(XLSX)  Click here for additional data file
Genes (211): PACS2, CFDP1, LHX2, CLK3, ADGRB2, CIAO1, SCN3B, CACNG7, FUBP3, CLIP2, SCRIB, TSFM, WIZ, MTMR4, NCOA1, CCNK, NR2C2, BNIP3, WDFY3, REC8, TANC2, ACAD9, HNRNPUL1, CYRIB, ARID1A, MPDZ, CSNK2A2, ACADVL, TBC1D14, DNM1L, YTHDC1, MYG1, ITGB1BP1, USP4, NRIP1, AKAP8L, UBR3, GAK, DGUOK, TRAPPC11, EML4, RNF19B, PTK2, CELF2, WTAP, SF1, NSD3, AGTPBP1, PAPOLA, ENTPD6, PRDM4, EXOC7, KMT2C, HUWE1, SENP3, CSPP1, GANAB, NRCAM, TIAM2, LENG8, FBXO25, MED13, SLC38A1, SLC25A36, ASNS, ZNF346, TCAF1, APC, COP1, CLK1, ST6GAL1, FGFR1, ASAP2, BEX4, EMC9, DMTF1, PTPRF, NFIC, CCSER2, TIA1, HNRNPH1, DAB1, CHD4, PSME4, ERC1, KAT6B, ZC3H14, PSMC2, DIAPH1, BAG6, SRSF11, RXRB, RBFOX3, CEP95, KALRN, UAP1, WDR74, OXA1L, PSPC1, FGFR1OP2, DOCK7, LDB1, SHF, OGA, RNF181, CHD2, MYO6, MMP24, PICALM, DYRK1A, GIT1, RBM26, FUBP1, ZEB2, ADGRB1, TAF1C, RAB1A, ZMIZ2, ATP2C1, CLPX, WDR33, PLEC, DAZAP1, BCAR1, R3HDM2, ZMYM4, EP400, ANO10, SAP130, TRA2B, MAPKAP1, IWS1, PHIP, SFXN1, RALGPS1, LARP1, SEZ6L2, KHDRBS3, KDM5C, SAT2, CDC42SE1, ATP5F1C, RIT1, XPO7, VAMP2, SMARCA4, IGF1R, TIMM23, VLDLR, SUN1, SLTM, LBR, SLC16A14, B4GALNT4, RNF144A, HLTF, BAZ2B, ZNF569, HERC2, PPP4R3B, PACSIN2, UBALD1, DOCK3, RICTOR, ZNF207, SHTN1, GRB10, GPCPD1, PAPOLG, MRPL47, SAFB2, NBR1, PPIP5K2, UNC5A, TNC, SPIDR, ZC3H7B, MTSS1, TIMM44, CHTOP, SYNE2, NCOR1, GAPVD1, GUCY1A2, PUM1, ARFGAP1, BDP1, MAP2K5, LARS1, RRN3, SETD2, PAM, PSMC5, SUGP2, CAMSAP2, B4GALNT1, GOLGB1, CCDC66, AKIRIN2, FZD3, SFSWAP, SEC31A, USP47, KLHL24, GSE1, CD164, HIF1A, CCDC186, TADA2A, SETD3, FN1

Column: pone.0284357.s004.xlsx-majiq-gene_name
Genes (2192): RPL27A, MYO9B, CSF1, ZDHHC20, UBA5, FAM131A, DNAJC2, TMEM168, CALM2, DHX9, NDRG4, CKB, INSIG1, AP3S2, HSF1, ARHGEF18, HNRNPA1, TOP3A, SURF4, GABPA, GALC, FHOD3, VCP, HYOU1, BFAR, LRRC7, FBXO8, MPRIP, PDE1C, NAPA, ING5, FLT1, AKAP8L, GPM6B, DUSP6, STARD10, SLC25A29, DISP2, RRN3, RPL7L1, MEX3B, CWF19L1, GRIPAP1, DELE1, DDX42, PFN2, MDGA1, CBARP, C17orf58, ZBTB18, EIF2AK2, SLC9D1, PTPRO, DNM1L, YPEL4, APAF1, SMPD1, SCAF11, GPS2, GMPR2, ASNS, PEX1, FEM1B, AVEN, RPL28, SPDYE3, ZNF410, PLEKHM2, PCDHB15, GRIN2B, ZBTB21, YIPF3, CNEP1R1, MED13L, PCID2, SERPINH1, EME2, DNAJA3, DOK4, ALAD, INTS15, METTL5, NCBP2, SLC41A3, PWWP3A, CHD2, NFYC, NUDT16, PRR14, DHCR7, DLL3, PLCL2, COMMD9, ZNHIT2, UHRF2, PHF23, MEGF8, TUBB3, CD63, PLSCR3, INCENP, MXRA8, HDAC6, UBC, BICDL1, MRPS7, ACD, NIBAN2, RERE, ZNF320, GPATCH2L, MAD2L2, AMER2, WBP2, GLYR1, RNF208, DAB2IP, MFGE8, RMDN1, TSSC4, MNMIP1, FBXL16, HNRNPH3, ACOX1, TUBA1A, CYTH1, ZNF608, CD46, THOP1, USP33, SNX21, GALNT16, SLC2A3, SMARCD3, PSMA7, ATG12, ZNF585A, SNX19, CANT1, TPI1, TMSB4X, SETD1B, CDC42SE2, GAS7, TMEM250, DDHD1, TJAP1, ILF3, COL6A1, DGKZ, MEPCE, CCAR2, TMEM259, RNF185, PPP1R15B, FYN, RAB2B, EIF4A3, SRSF11, APH1A, PRR14L, MOSPD2, CCDC136, CREB1, MICAL1, CCER2, WTAP, GVQW3, UBP1, ZCCHC2, SHC1, RPAIN, DCLRE1B, ZNF418, EIF1, SPIN3, ZNF329, TMEM106C, RAF1, C15orf40, GJC1, OBSL1, SALL2, SLC22A17, FBXO25, RMP64, GPAA1, TOP2A, ADNP, E2F5, PIN1, ATP5F1D, LZTS3, PPP2R2D, NUP62, ARHGAP33, SF3B1, CDIN1, PHAF1, RAN, USP22, RABGGTB, GPRC5B, MAF1, GINS1, CELF1, ZNF248, NLK, LMNB1, FKTN, OGG1, RAD23B, GRB2, ARCN1, CDC40, MGAT4B, ARID5A, NPDC1, RAB15, METTL13, COQ4, CNOT1, HADH, SCN3B, MAPK14, SCAF8, MRI1, ZSCAN2, MEX3D, ATXN2L, INTS3, TNK2, SMIM7, ZMYM5, MBD3, PPP1R3F, ZNF300, C11orf24, PBX1, CLCN3, ZBTB47, ZNF213, AKT1, TXNRD1, GPX4, WDR41, JMJD1C, RAB7A, ZNF480, KLF7, PDZRN3, GLT8D1, CEP78, C1orf159, LOC730098, GRAMD1B, PTBP1, RPL7A, KMT2C, NDUFV1, PCDHA4, EHBP1, SMARCC2, CENPO, PABPN1, NDUFB10, EIF2B4, SFXN3, WIPF1, DBN1, GPATCH4, NFKBIE, MED15, ZNF324, PHACTR4, NSMF, ABL2, AIF1L, BCOR, ZNF275, COQ9, CBS, PIK3C2B, TRA2B, COMMD7, FADS2, CSRNP2, ANKRD11, NFKBIB, UNKL, RARA, EXT1, CELSR3, TNS2, ANKRD13B, ANAPC2, UGP2, ENO2, FKRP, SPAG9, H2AX, EPB41L2, CSRP2, ZNF154, RAB3IP, HMGN2, SLC12A6, FBL, RPS25, HSPA9, PUS7L, SCMH1, TMEM268, IFT88, AP2A2, PRKAG1, BSDC1, FBXL19, SETD5, RSPRY1, ARMCX3, SBF1, CCDC18, TTC3, TENT2, GNPNAT1, SMIM13, MOGS, CENPT, CPSF7, CRTC3, NT5DC2, MAST1, ZNF827, ATP5PF, USP13, MESD, PTPRD, CALM1, AKAP7, HNRNPC, CDCA4, CCDC137, SMC4, CLU, ADGRG1, NHSL1, SMC3, NRSN2, FGFR2, TBC1D20, ZBTB44, LYRM7, KPNB1, SRRT, CDIPT, ACO2, SPATA7, RUSC1, SLC2A4RG, GLIPR1, ADD1, ANAPC5, SLC6A1, GUCD1, RPL24, KLHDC4, FLYWCH1, CEP57, PLPP5, NECAP2, EEF1A2, SEPTIN9, GPAT4, PPP4R1, GNAO1, MTCH1, MRPL30, PPHLN1, EXOSC2, KATNB1, PNISR, FEN1, CNIH2, MYT1L, SMPD3, TRIP12, PCYT1B, PEX19, MYBBP1A, SNX27, NECAB3, GUK1, CMTM4, VPS53, FRMD4A, GPR85, SPG11, UBE2G2, ARRDC1, KPNA3, CCNT2, RBM6, YDJC, PTGES2, LAS1L, MOV10, FGD4, HNRNPH1, SORBS3, PAXBP1, KDM3B, NAP1L3, GBF1, ABCC10, ARF6, SPRED2, CNNM3, MFAP4, PMM2, GBA2, RPL17, NFE2L1, ULK3, OGT, ZNF250, SPG7, AKR1A1, ZNF197, THEM6, EIF4H, CSK, CHD4, THYN1, PHPT1, SAR1A, ARMCX5-GPRASP2, DHX38, PAFAH1B1, SEC14L1, MRPS27, AHDC1, COPB2, SERBP1, TRIM35, MDM2, COASY, A2M, CHKB, KIAA0586, CLK1, SPECC1L, EID1, ATP1B1, AP2M1, SLC5A2, YKT6, MYL6, HIBCH, VPS28, MAGED4, POLDIP3, AKAP1, KLHL42, MED6, TIGD7, UTP18, EDF1, VAT1, B3GNT4, SREK1, DIDO1, USP10, POGK, SLC35A3, ZNF263, ZNF83, TTC9C, GMPPB, BACE1, FAM217B, MRPL23, NISCH, SLC35E1, METTL2A, GAL3ST4, AKAP9, SRSF1, SP3, ZNF506, ATP5PB, RPL32, PDCD2, SIAH2, EFEMP2, FAM131B, RUSF1, GARRE1, ATG3, MAZ, DNM1, ZNF776, NUP58, BAZ2A, CEP350, DNASE1, OS9, ACTMAP, PITRM1, SAV1, DENND10, HGS, RCCD1, CEBPG, SLC25A3, NRP2, PAPOLA, IDH3A, GSK3B, MKNK2, TGOLN2, CDK16, FPGT, NUP214, ZNF74, PKD1, EPM2AIP1, ABCC5, CPT1C, SLC38A1, SHISA5, GPR162, CACTIN, EIF4G3, PHB1, MFSD12, BCL11A, POLR2G, CAMSAP1, PCDHAC2, CNTN2, EIF2AK3, HSP90B1, REC8, RHOT2, PSMC1, CAPRIN1, NECAP1, TDRP, TMEM121B, PPIA, SH3GLB2, MAN2C1, PHC1, FN3KRP, GGA3, ARID4B, SMUG1, HNRNPLL, PSMD10, ZNF532, SLC35F5, TWNK, FBH1, SLC1A2, CRELD1, COQ8B, TOX4, ALKBH8, MRPS16, TRA2A, PCK2, SNX12, USP36, WDR13, ZFP36L1, RAP2C, DPF1, NSD1, ERAP1, SEMA5B, ACTR1A, MIB2, CNOT9, NTM, IFT20, PSMA1, ATRNL1, NABP2, EIF4G1, CPLX1, PINK1, SATB1, RGP1, SLC67A2, ZBTB35, ZNF830, EXOSC3, ZSCAN18, MLLT10, RTL8C, PCYOX1, PIAS3, NF2, SIMC1, NCK1, ARL6IP5, NIPA2, METRN, CREB5, EDC4, CPSF6, PRPF40B, HSPD1, PCNT, PTP4A2, UBE3A, NTN4, SLC66A2, ATOSB, SERTAD3, TAF11, ARGLU1, EXOSC9, RPL31, TMX2, ALG12, SYNM, CHORDC1, RPL30, CCDC107, PRR11, TBCE, ZNF135, HES6, GOLGA8A, PSME2, M6PR, CDK2, L3HYPDH, IMPACT, FJX1, RTN4, TFCP2, ZNF148, ZFTA, USP5, RABL2B, RPA2, TRIM13, SEPTIN5, SLC20A2, SMG8, VPS4A, GTF3C5, TUBB2B, ADA2, FASTKD4, MED23, PPP6R3, PPP4R3A, SEMA4B, TXNDC12, MTCH2, NDUFA12, PNN, HNRNPU, RPS3, TVP23A, POLR3C, NAA50, RPL18A, DONSON, ADM, STX16, PTAR1, SLC5A6, RO60, FKBP11, ANKRD52, FAM219B, TRMT112, COMMD3-BMI1, NAXE, SIK3, MCPH1, PCDHB9, WBP1, GOLGB1, SLC38A12, IPO13, NPTX1, HDGF, TRIM8, DNAJC4, DDRGK1, ZKSCAN1, ARF3, KCNC1, RHOBTB1, TCEAL8, LBR, TRIB2, TM9SF1, EOLA1, SLITRK2, CMTM1, PREPL, CD44, DEXI, MVB12A, EPHB6, RAD51D, SMARCD1, RBM8A, WDR24, SEZ6L2, METTL3, RFTN1, TAOK3, CZIB, SLC2A8, EMP1, RFX5, MACROH2A1, TMOD3, SARS1, ATF4, MRPL43, LASP1, PDPK1, CAPG, STYX, HLTF, PSMD3, PHF21B, MRPL17, C8orf82, PSME3IP1, INPP5F, EIF4A2, REST, TXNDC15, MIGA1, TSPAN17, CEP89, MYL6B, ABR, ZNHIT6, ZNF420, PPIL2, UCKL1, MCF2L, ANTXR2, GDAP1L1, FLNA, RSRC2, AUP1, TRIM16, POU2F1, BRWD1, BLOC1S2, SSBP4, MED28, KATNBL1, CALR, APRT, NT5C3B, HM13, JMJD4, ATXN2, IGFBP2, DNAJC7, STOM, MED21, NTRK3, HES4, FAM76B, ENO1, TMEM8B, RNF123, NLGN3, YIF1A, TARDBP, MMP24OS, WDR6, ITGA3, ENC1, SRSF6, XPR1, ZNF512, MED12, SKP2, TSPAN18, ACAP3, DDX39A, SPRYD3, C2orf68, SRRM2, CSRP1, CDC16, TAOK1, HSPE1, WLS, PMPCB, TAF2, UBE2D3, SAMD4B, PRMT2, ARFGEF1, PEX10, GAPDH, TPD52L2, FNBP1L, TUBGCP4, SLC52A2, MIOS, GIGYF1, ISLR2, TMEM25, TINF2, C1orf167, DLGAP4, DET1, COX4I1, PCDHB14, ATCAY, B3GALNT1, TAB2, ZNF587B, RELA, CMTM3, ROGDI, SH2D3C, NDUFA10, MTCL2, RNF10, MARCHF6, LZTS1, KAT8, PPM1B, MIIP, PEG3, MRPL35, ZNF48, PABIR2, THRAP3, KDM6A, PAK1, ANO6, CAP1, NDUFC2, ACTN4, EIF2B1, EFTUD2, XPO1, CTNNB1, USP34, ASTE1, NKAIN1, ZNF10, OTUD5, ARL2, SMOX, SEMA4G, RPS29, CALM3, RPS20, AP2B1, ASB1, FAM193B, GLI2, ATRX, ZNF587, HNRNPA3, PQBP1, RNPS1, NCLN, SLC6A8, NOLC1, WDR33, KDM1A, DRAM2, ADARB1, CNPY2, BRF1, USF2, BICD2, CELF2, BLOC1S3, ZNF883, ARSD, COMMD3, ARFGAP1, SFPQ, MBD5, MDK, POMGNT1, ELOB, ZHX3, AUTS2, LRP1, NRXN1, NUCB1, TESK1, STARD7, ATP2A2, PTMA, RMC1, AP1M1, ZNF274, TPM1, TRIM2, SGSM2, RNF145, PPT1, GPC1, PLEKHG5, CLASP2, ARAF, EMC10, C5orf24, PUF60, RPL3, ZNF431, DDA1, CELF3, HNRNPD, CEP68, PGM3, SHPRH, MAFK, AKT3, RNF114, DMAC2, GOLGA3, GFOD2, TUG1, SCFD2, MSMO1, DPM2, APEX1, CCNH, NRIP3, GOLM2, WDR48, EXOSC8, PSMB4, THUMPD1, MXI1, MAP1S, BNIP3, RFFL, ARL6IP4, DNAH10, SETMAR, ARFRP1, CERS1, HECTD4, GTPBP2, PTDSS1, ORMDL3, ZNF772, CIAO2B, MBOAT2, RPL36, ZNF232, NCBP1, ZNF649, CDC42SE1, MAP4, CXCL12, B2M, ADCY3, JAK1, RNF157, ARF5, TUBA1B, FLRT2, CEBPZOS, ARHGAP21, TECPR1, EIF2A, ATP6V1H, ZNF652, SLC11A2, SLC48A1, TBC1D24, ERCC3, SUPT20H, C1orf198, SPEG, FAM222B, NEXMIF, CDKN1B, ACTR1B, FAN1, RACK1, DEK, SLC9A7, MPI, RPRD1A, HNRNPA2B1, KIF1A, MDM4, MYEF2, DERL2, PHF6, PML, COTL1, G3BP1, TBC1D9B, SRSF2, METTL2B, MRPS25, PYCR1, FLOT2, ANKRD28, SUMO1, MAPT, NOP2, CTSZ, MMP14, FURIN, CDK5RAP3, POLR2A, PILRB, VLDLR, LCMT2, VIM, RAD50, TLCD5, VMP1, UBE2V1, MCM3AP, FAM32A, ZNF677, DCAF8, TSEN2, SOCS2, APBB3, SNX1, PEG10, SRSF8, CDKN2AIP, ECE1, NFE2L2, QKI, RANBP6, ATF7, HYI, KCTD2, HSD17B1, CTDNEP1, ZNF711, SARM1, APC2, PPP2CB, DHCR24, KLHL15, SEMA6B, THAP7, ATP6V0B, PCNX1, PYGO1, PRRC1, RIMKLB, EVL, SRPRA, H2AZ1, DNAJC16, INAFM2, RTL8A, HNRNPDL, GRK2, FAM120AOS, SNF8, APLP2, DDX17, LIMD2, KDM6B, JTB, COG1, CDKN2D, HMGB1, VEGFA, SMAD4, DUSP18, MEIS3, NAP1L1, ZNF462, PPDPF, UCHL1, GOSR2, TTC1, SF1, CENPV, ARID1B, NKRF, FAM234B, TMOD2, GLOD4, PCDHB16, RPLP0, TLE3, TTI1, TRAPPC11, RPS6KL1, SNX9, SMARCA2, H3-3B, RPL13, NARS1, MAGT1, ZC3H6, ATPAF1, GRIA2, NDRG2, SLC39A13, ZNF793, PHF8, PFDN5, GPN2, FHIP2B, HMG20A, PIH1D1, ACIN1, GSK3A, WDTC1, FAM3A, SAT2, SPTBN2, LRP10, INTS6, NSG1, CD276, LONP2, ZNF430, POMK, AVL9, PRKCE, EMD, CAPNS1, CEP170, RNF31, CLTC, SLC30A7, TSEN54, TAF6, RETREG2, IQCK, MCAM, RPS15, TMEM132A, CCNL1, CDC37, TMEM214, CHFR, RBM19, GEMIN4, LDOC1, ZSWIM9, JUP, ZNF559, UBXN4, SRSF7, CNOT2, MNAT1, COPS7B, TYW2, NR2F1, SRPK2, CAMK2B, FHL1, GRM2, KIAA0753, DDHD2, AKAP13, PRKD2, IAH1, EARS2, KDM5C, SSR1, TNFRSF10B, BTBD6, WNK2, ZMIZ2, GLG1, RBM4, USF1, SORBS1, PAX6, KRABD2, SLC75A1, DICER1, NAGK, STAMBP, CCDC66, LCMT1, GOLGA4, MPDU1, FBXO34, BCAR1, GABARAPL1, PCDHA11, DMTF1, RCC2, CDK5R1, PDHB, MPHOSPH9, BPNT1, USP3, SLC46A1, MAN2A2, ARHGDIA, PROSER1, ATM, ZC4H2, KANSL2, IQSEC1, INF2, OSGEP, ANKRD36B, COX11, HP1BP3, EPHB2, NOP9, SLC33A1, DDX41, TP53BP1, ZNF426, EDRF1, B4GALNT1, PSPH, SPAG8, PIANP, COX15, NMT2, CCDC82, CDK4, CIAO1, HDGFL2, PLPPR3, ZNF384, KHSRP, MRPL49, SRGAP2, SLC44A2, SEH1L, MARVELD1, ZFHX2, THOC5, PABPC1, ATG13, MTMR1, PEF1, PRKCSH, ZNF84, GRIN1, R3HCC1, KMT2A, DAZAP2, ZNF800, SF3A2, SC5D, ZMYM2, RNF40, SLC35H1, ZNRF1, PRKACA, CAPN5, COPS8, NEFM, MEF2C, CTNND1, TRABD, STK25, LZTR1, EIF2AK1, FRMD5, RRBP1, CDC42EP4, TUT4, OSBPL5, CTTN, ICMT, AGRN, PTEN, QSOX1, TCF3, BICD1, RFNG, SLC3A2, HARS1, MAPKAPK5, B3GAT1, CCDC88A, GFAP, SLC35A5, TLE2, URI1, CLCN6, TRAM1, REX1BD, ISYNA1, STMN1, RNF34, RND1, TSLIG3A, NNT, VCAN, CABIN1, RPS27, RPS11, CIZ1, CCDC14, CNR1, KXD1, TUBB2A, AP1G1, PLCG1, ANKFY1, CUEDC1, DYNLL1, SLTM, NUMA1, HSDL1, COQ7, TUBGCP6, CACNB3, STX10, MAGED2, MLLT6, ALMS1, RAB3GAP1, FXR1, JRK, CSNK1G1, JPH3, INSYN1, NFKBIA, HNRNPUL1, PXDN, FNTA, TAOK2, SELENOW, ATP6V1D, PEX26, PPP1R16A, ZFYVE1, NRXN2, ELP1, TIMM50, ASXL2, VDAC3, MBTPS1, CBL, TRAF4, ARMCX5, ZNF446, EWSR1, HMBOX1, RPL23, EDEM3, NOP56, APPBP2, ZNF585B, BCLAF1, ZNF500, OSGEPL1, CLSTN3, CARMIL3, NUDCD3, HSP90AA1, NEUROD2, CCPG1, MAP6, STAT2, TBR1, TMUB2, SNRPB, NUP93, YWHAZ, QRICH1, TAF7, TUBB4A, TCERG1, TMED4, KLF13, CREBZF, EIF2B5, PCDHB11, RNASEH2C, JPT2, WDR45B, ABHD4, ADAMTS10, PKMYT1, RND3, ARID1A, C8orf76, ARHGAP11A, DDX3X, GTPBP3, CBX3, PDGFC, HSPH1, ZDHHC7, NKAPD1, ZBTB38, NXF1, CDC27, ARHGAP35, MCUR1, TRIP13, CASC3, GDAP1, MMP2, PTPRZ1, ZNF281, CYP51A1, FMNL3, MARK3, FN1, RPS24, ZNF516, NOL4, ZNF93, LGMN, AKT1S1, LYPLA2, PCGF3, ACTB, CTNS, EML6, WDR55, SRSF9, LDHA, LDLR, CHD7, PCDHA5, SEC62, MED16, ANKS1A, RPL41, TMEM120B, CHD9, ZNF7, NASP, CNTROB, ZFP62, LINS1, AP2A1, BCL2L2, ITGB1BP1, DNAJB5, SOS1, MTF2, ARHGEF9, MAGED4B, OGA, CLN8, CHST1, DDIT4, MLXIP, TMEM138, SLC39A10, EEF1B2, FARP1, TSC22D1, TP53BP2, FUBP1, TRIM33, FNBP4, SKIL, KLC1, HECTD1, MTERF4, GAREM2, PTPRN2, KHDC4, TTC14, KIF3C, SUN1, KIF21B, TRIM47, RBM3, RDH11, WSB2, SPSB3, SS18L1, EXTL3, BUD13, PDLIM5, P3H4, TRPS1, ZNF385A, RBM25, PCDHB2, DMPK, MTHFR, MKKS, RAVER1, CTIF, SLC39A9, YIPF4, PRP4K, SLC25A26, HSPB1, CXXC1, TRAPPC5, MRPL42, TBL1XR1, INO80E, INO80, IVNS1ABP, XRCC5, CTDSP2, FAM135A, RBMX, RNF214, MED26, RABL2A, TLCD3A, BTG2, DCAF11, SRSF3, RBBP4, AGTPBP1, DLG4, ZBTB46, CAMKK2, ZCCHC14, ZDHHC17, MARS1, CS, NR2C2AP, RFXAP, ZNF865, MCM4, DPH7, GNA11, NSUN3, HSPA8, SNRNP70, KIF1B, TRIM28, KCNN3, KBTBD2, ENOSF1, C11orf58, PLK2, ILK, CSNK1E, LRP8, IFT27, FDFT1, TMEM41B, CANX, NOP16, RNMT, HSPA2, SLC7A6, AP3M2, SGTA, ZNF738, UIMC1, MSL1, SPCS3, NOCT, EIF3I, AK2, SRSF10, PDK1, MRFAP1, KAT6B, RMND5B, TMEM59, PIAS1, MATR3, SPC24, HERPUD1, FKBP1A, PLD3, CORO1C, PRRT2, KMT2B, JKAMP, CELF5, PAF1, RAB26, PCDH7, OAZ2, FUS, BCKDK, CLCN4, OTUB1, SSNA1, RPL6, CIRBP, DYNC1LI2, GATD1, ECSIT, ZNF304, RPL10A, SMIM14, RBL2, RPS15A, KCTD13, SLC4A1AP, CYBC1, ADAT1, ENSA, LRCH4, RPS14, EIF5, ARK2C, KSR1, IRAK1, XIAP, B4GALT3, MEX3A, CLIC4, FBRSL1, GOLGA8B, SLC35C1, SRSF5, CALD1, FAM8A1, UBB, LRRC14, MEAF6, POLR2E, ATP5F1A, PRMT5, RNF166, ATP5IF1, RETREG1, PKM, CHTOP, C19orf47, NDUFC1, RAB6B, TMPO, ZIC2, ZNF513, DNAJB1, EXOC7, MTFR1L, SNRNP27, CAPN1, CKAP2L, AEBP2, ZACN, DKK3, MFF, GDI1, RCN1, VPS29, MAPK11, NAA60, NUP98, CITED2, SAMHD1, MAPK8IP3, UBALD1, TRIM3, ACTG1, PHLDA3, CCNG1, BRD3OS, HNRNPK, KLF16, DR1, TPT1, ASPHD1, APBB1, ATRIP, QSER1, RALGAPB, CXXC5, CSDE1, LIMCH1, C19orf25, CSTPP1, CUL5, EIF3F, GTF3C4, ELOVL6, SLC43A2, FLII, ACADVL, RPS16, LMNA, SNRPA, ST3GAL3, PSME3, PCLO, MRTFB, BRSK1, ZNF264, PDGFRB, PSMF1, NCSTN, FBXL20, BPNT2, KDM2B, ARHGEF39, IDH3B, IMPDH2, AGO4, GTF2I, TBC1D12, KLHL26, SF3B3, PEX11B, ANK3, PLEKHG1, NOP14, NEDD4L, MICALL1, TCP1, TACC2, AP4B1, ATP7B, ELOF1, FZD3, DIS3, NMT1, MDN1, NDUFS2, BAX, LONP1, PFKP, KCTD10, FBXW5, RALGDS, TIAL1, PIP4P1, EPN2, BABAM1, CHMP1A, RPP14, EEF1D, ZER1, CCNL2, POU3F3, SEC61A1, ADGRB2, EIF4A1, RPS6, PPFIA3, NRBP2, PPFIA2, ZC3H18, RPS3A, CHRNB2, ZNF287, DMXL1, PHGDH, HSPA1A, SEC16A, ALS2, ATF3, ENTPD4, ITGA7, FBXW7, RPS23, ZSWIM8, CHID1, STX1A, BAP1, LARS1, ZNF91, IFT43, PLEKHM3, DNAJB2, CDV3, CHPF2, MAN1A2, BIRC2, VPS26B, MAP1LC3A, LAMB2, SEPTIN11, THOC1, HUS1, RPS2, STK17A, CAMKV, RC3H2, NDUFA13, RPS6KB1, GPHN, EBF4, GPT2, LENG8, GGA2, HGH1, TSLIG2, PLEKHG2, SLC37A3, SCYL1, UBL4A, AKAP6, LIN54, RPL37A, MAGI2, ZSCAN25, TBC1D17, USP39, AHSA1, CAPN10, NOMO1, MIEF1, NARF, FANCA, BCL9L, POMT1, MLLT1, CTSB, CYLD, CAPN15, TMEM170A, IFIT5, PABPC4, FGFR1, DNAJC11, SCAND1, DEDD, RDX, SLIT1, FAM53C, GDPD1, JOSD1, CAMK1, AP5M1, INTS11, PDE7A, FIGNL1, RNF103, PTOV1, NREP, HBS1L, LOC102724560, CPD, TLE5, RHOBTB3, MECP2, ZNF331, MAP2, CPNE1, TRIM23, MATCAP1, RUFY2, KIF5A, EIF4G2, STRADA, TMEM165, HNRNPL, DDX24, INTU, HMGN1, FMN2, ZNF766, BCL2, SSBP3, NKTR, PSPC1, HNRNPAB, PSMD11, ARHGEF2, ADNP2, CLDND1, SAFB2, USP21, ATP6V0D1, TTC9B, EOMES, ZBED11, MTA2, DDX5, GPSM2, ZEB2, ATP2B4, ZRANB2, MBD6, TSPAN3, CAPZB, ZNF286A, EMC9, JUND, GSE1, WFS1, SPTAN1, CCDC90B, MCRIP1, DGAT1, RBM39, FKBP4, FBXO22, TOP2B, EID2B, PHF14, PRORP, N4BP2L2, TPM4, ATL2, MAP7D1, SENP5, PIGQ, TCF4, OCIAD1, NONO, DUSP22, WSB1, ZNF662, TNIP1, LBHD1, HOPX, EFS, LMBR1L, ARL4C, ZNF12, DUSP3, MN1, FTH1, ATE1, SDR39U1, STIL, HMGXB3, CCDC86, PSMG3, PARP2, CHAC1, DDB2, PCDHGC3, PCNX4, ZNF529, EZH2, PCNP, FBXL18, ZSCAN21, TSPYL2, ITM2B, ATP1A3, TAF1, ZBTB10, KMT5B, SNRPE, DVL3, ABCB6, CELSR2, TRIM41, KLHL36, PITPNA, MEF2A, TMEM33, WDR73, BORCS7, FAT1, SUPT7L, ZDHHC18, NOPCHAP1, SEPTIN3, KCTD15, ANKRD36, ACACA, OAZ1, NDRG1, GATD3, PPP1R17, SYT4, LRFN4, BSCL2, RNF44, CD164, TSSK4, VASP, ZNF839, CSTF3, POFUT1, TCF7L2, JMJD8, SMG7, SMIM8, TCEA2, MKRN2, PCGF2, CHTF8, NGRN, EEF1A1, KCNK2, TNFRSF1A, CUTA, RPL8, TNIK, PAFAH1B3, PPM1G, ZNF692, MAT2A, PCDHB5, ALDOA, GRHPR, HNRNPM, STAG3, NSD2, MRPL15, SH3PXD2B, TRIO, ARVCF, RFC4, NT5C2, SERF2, PRKRA, PCDHA13, ZNF175, FAM161B, SLC1A3, BAZ1B, ITFG2, STRIP1, ZNF106, ATP5F1B, DCXR, TMA16, IARS1, CAND1, ZNF316, PPP1CC, CES2, KAT5, LDAH, CRK, CCAR1, GPR137, RPL18, ERCC2, NELFCD, MAP3K10, TFG, PLXNB1, CTDSPL, ASIC1, PRKAR2A, IP6K2, LRCH3, RB1CC1, BMERB1, TCF25, CEP295, MIER1, AMBRA1, LRP6, AMZ2, AIP, INPPL1, ZNF740, EIF3B, TRO, TAF1D, VAMP2, RBBP6, HSPA5, NFAT5, DNAJA4, ADAR, RASA4, RPS21, RPL37, C1QTNF4, ZNF706, ZNF682, RPL10, KIAA1549L, EIF3A, SLC25A37, ELAC2, STUB1, SUGP2, DTNA, TRIM62, MFSD8, MCL1, NAT14, DRAP1, LRRTM2, DCAF7, PTPRS, KAZN, ZNF282, MPHOSPH8, CTNNA1, NCDN, GLUL, PDE2A, PCDHGC4, MED22, HERPUD2, KMT2D, MED8, SIGMAR1, SGSM3, MRFAP1L1, ZNF672, TTLL3, CLCC1, ASXL1, TMEM178A, HDLBP, SPATA2L, SLC35E2B, PLCD4, SLC22A23, CSTB, SPACA6, PLD2, BET1, MACF1, MBD1, ZNF710, RGS3, PJA1, SAC3D1, KCTD7, CADM2, PCBP2, STT3A, TM2D2, CNIH4, TRIM67, RBM5, IGHMBP2, CAPRIN2, PELP1, RSRP1, KDM5B, NCOA2, HDAC7, UBA52, DNHD1, ZBED1, HMGB2, VASH2, NKIRAS2, PGK1, RASSF8, RINT1, TIAM1, ASAH1, SLC25A23, TMCC1, ZNF592, SEPTIN2, PPP1R13B, COPB1, MCM7, DALRD3, PHF24, GARS1, NCBP3, DEGS1, LUC7L3, ZNF317, ZNF655, SLAIN2, JAG1, MSH2, RNF167, RMDN3, ZNF704, NCAPD3, SEMA6C, ARMCX6, RPL12, MMS19, SPRY1, ISG20L2, UBE2D2, ELAVL1, TULP3, GNPDA1, SUN2, LUC7L, ZC3H11A, DHPS, ZNF841, CFL1, ELP5, EGLN2, YY1AP1, USB1
